Paper: PMC6512987
Gene lists read by software from the paper's tables and supplementary files (Rummagene). Names were converted to human gene symbols, whatever the organism studied; row order is not kept.

Column: NIHMS1522658-supplement-Supp_Table_4.xlsx-Unique_Patients_TMB_2-Hugo_Symbol
Caption: histone driver mutations29. Thus, we analyzed the subset with a TMB ≤ 2 mutations/Mb (**Supplementary Table 4**)
Genes (57): H2AX, H2AC11, H2AC15, H3-3A, H4C3, H2BC3, H2BC5, H2BC11, H4C1, H3C12, H4C2, H2BC14, H4C8, H4C6, H2BC21, H3C4, H3-5, H4C5, H3C6, H2AC4, H3C1, H2AC6, H2BC12, H2BC15, H4C16, H2AC14, H4C9, H2AC16, H2AC7, H3C7, H3C11, H3-3B, H2BC17, H2AC8, H2BC13, H4C12, H2AC17, H2AC1, H4C13, H2AC20, H2AZ2, H2AC21, H2AJ, H4C11, H3C2, H4C4, H2BC1, H2AC25, H2BC26, H2AC13, H3C3, H2AC12, H2AZ1, H3C10, MACROH2A1, H2BC9, H3C8

Column: NIHMS1522658-supplement-Supp_Table_1.xlsx-Histone_Missense_All-Hugo_Symbol; NIHMS1522658-supplement-Supp_Table_1.xlsx-Histone_Missense_All-Hugo_Symbol_1; NIHMS1522658-supplement-Supp_Table_2.xlsx-Histone_Unique_Patient-Hugo_Symbol; NIHMS1522658-supplement-Supp_Table_3.xlsx-Unique_Patients_TMB_10-Hugo_Symbol
Caption: missense mutations in 3143 samples from 3074 unique patients across 183 specific tumor types (**Supplementary Tables 1**)
Genes (58): H2BC3, H2BC9, H2BC13, MACROH2A1, H4C13, H2AC11, H3C2, H2AC25, H2AC6, H2AC15, H4C11, H3-5, H3C8, H2BC15, H4C9, H3C4, H2AC17, H4C1, H2AC1, H3C12, H2BC26, H2BC12, H3-3B, H4C4, H3-3A, H2AC21, H2AZ1, H3C11, H3C6, H2AC14, H2AB1, H2BC14, H2BC1, H2AC4, H3C7, H2BC21, H2AC7, H4C2, H2AC12, H4C16, H3C10, H4C6, H2BC5, H2AJ, H2BC11, H3C3, H2AC13, H2AZ2, H2AC8, H4C12, H2AC20, H3C1, H2BC17, H4C8, H2AC16, H2AX, H4C3, H4C5

Column: NIHMS1522658-supplement-Supp_Table_5.xlsx-Gene_Query_List-Hugo_symbol
Caption: query gene list was formulated based on histone genes listed in the UniProt database (**Supplementary Table 5**)
Genes (68): H4C8, H2AZ1, H2BC13, H2BC17, H2AB1, H4C14, H3C8, H3C4, H2AC7, H2BC14, H4C13, H2AC14, H4C6, H2AC4, H2AZ2, H2AC17, H2AC1, H4C3, H3C2, H2AC13, H3C7, H3C3, H4C16, H2BC26, H2AC19, H3C14, H3-3A, H4C5, H3-5, H4C9, H2AC21, H2BC11, H2BC5, H2AC20, H2BC9, H2BC3, H3C13, H4C15, H4C11, H3-3B, H2BC12, H2AB2, H2AC11, H2BC1, H2BC15, H2AC18, H2AJ, H3C1, H2AX, H4C4, H2AC15, H4C2, H2AC16, H2AC6, H3C15, H2BC21, H2AC25, H4C12, H2AB3, H2AC8, H4C1, H2BC12L, H3C10, H2AC12, H3C12, H3C11, H3C6, MACROH2A1
